Paper: PMC7505550 (part 2 of 2)
Source: Rummagene, which extracts columns of genes from supplementary tables. Genes are given as human symbols even where the study used another organism, and not in the table's order.

Column: mmc3.xlsx-Sars72h_vs_Mock_Up-Unnamed_0
Genes (1611): ZSCAN16, HBEGF, TANK, POLR1G, HIKESHI, INSYN2B, KCND2, SRGAP1, RPF2, DKK1, CEP55, TNFRSF10B, DKK2, TSLP, APOBEC3B, CCDC6, CAP1, DUSP1, CDC123, CORO2B, WDR46, RFK, EHD4, ALDH1B1, HDAC9, NOC3L, ADGRL3, PTGFRN, SKIL, CXCL8, ODAPH, OSMR, SGPL1, ACOX2, ZNRF1, TRIM5, TGFB3, PSTPIP2, ACTB, MELK, PSMD14, GRIA1, POSTN, GTF3C4, TGM2, TMEM158, NMT2, CDR2L, DCAF13, MARCKSL1, CKAP4, RSU1, RNF181, POLR2F, STK38L, RPP40, XIRP1, CDKN1A, C14orf119, ARF6, AGPS, AAGAB, TLL2, ADAT1, FTSJ3, ADAM28, FERMT2, SLC4A7, MYOM1, LSAMP, WDR1, TTC1, CHN1, TSPAN14, ENAH, PSMA7, PPFIA2, TNS3, LRATD2, NOL6, CAV2, GSPT1, NAV1, EPHB2, HEATR1, MYL12A, SOCS6, WEE1, EDEM2, S1PR2, CREB3, THOC7, GUCY1A1, FGF1, RBBP4, UGCG, FOXP1, SNRPC, CCN2, MPP4, COPS6, DNAJB1, DUSP4, AHNAK, CNTN2, FGF5, DCLK1, RGS5, COL8A1, TUBA1C, CRLF1, KLHL5, SHISA5, PNO1, RBM8A, MAP1LC3C, LAMA3, PCLAF, LACTB, NIPSNAP3B, FAT3, DOCK2, GTF2E2, SNRPD1, DERL2, NHP2, NUP93, UTP20, CDC42EP3, SLC35D4, SIPA1L2, TBXAS1, LDLRAD4, SCD5, TNC, CNGA3, GLIS3, PPP1R11, AKR1B1, CMC2, HNRNPM, DDX52, SIRAL1, AMMECR1L, SSX2IP, GASK1B, DPYD, TPBG, SBF2, EMG1, FAH, FBLN5, MLLT11, ARHGEF40, CDH2, GDF15, DIO2, TSTD2, CCT8, AP1S3, C11orf91, GBP1, SPCS3, MYOF, NME7, TXNRD1, NSA2, TCIM, STAU2, HIF1A, TRANK1, HIPK2, GNAI2, AP3M1, HNRNPAB, JPT1, VXN, DBNDD1, NOL11, MDM2, CNEP1R1, SH3PXD2B, TRIB1, NPC1, TEX10, MYO5B, CMSS1, THBS1, SOCS3, MYLK, NPTXR, PLS3, SYNCRIP, ARL15, CNDP2, SPHK1, SLC5A12, PTN, LRRC15, NEDD9, FMN2, DCHS2, PTPRO, FHL2, PAK2, FLVCR1, CPEB2, ST8SIA6, DUSP6, RRP1B, C2CD3, PHLDA1, NRCAM, MCM10, PARP1, LAMC1, HPRT1, SHISA9, CD44, PALLD, ATP6V0A4, KLHL1, CAV1, TNFAIP1, SIRAL2, RAB15, SOCS2, PTP4A1, TTPAL, PAWR, SCARA3, CDCP1, F11R, F2R, HELLS, TRMT10C, SERAC1, EPHA7, GMNC, PPIL1, GARIN1B, KIRREL1, CAMK2N1, DDIT4L, TM4SF1, OCIAD2, LRRC2, XRCC5, SF3B6, PTCHD4, PRPS2, TPM3, HEPH, PDLIM3, RARS1, KRT7, RCAN1, TIMM17A, RABEPK, PRSS23, POLR1B, IPO5, PARP4, INPP5A, GNL3, HJURP, CDK2AP1, ORC1, TM7SF3, ONECUT2, VMA21, NUB1, KIF3C, SULT1C4, SULF2, MYL12B, FANCC, LIPG, CST6, GTF2H1, FBLN2, H2AZ2, PDLIM1, ILF2, TOX3, HAUS2, CCT6A, ME2, ANXA5, TAF9, RNF121, ANAPC7, GFRA1, SNX6, GCSAM, ACTN4, IKBIP, TP53INP2, GNG12, PCYT1A, SLC25A17, UBE2N, KLF5, CHODL, MTHFD1, JOSD1, NOP56, LMCD1, TMEM92, ADAM9, EPHA2, EIF3I, NDUFA12, RBBP8, MAP7D1, MSH3, PHF20, JUN, ZNF267, GNL3L, FYTTD1, RBP1, GREM1, ECD, TDG, KCNJ15, NCBP2, RARB, MARCKS, PLK2, TPM4, CD24, ARSJ, UEVLD, MAK16, IL22, BICD2, EEF1E1, TNFAIP3, MRPS23, DTL, ALCAM, TBC1D7, VMP1, LPP, IPO7, FRYL, CALCB, GCNT1, SLC25A26, NCALD, LZTS1, PPP3CA, MTCH2, ETF1, LEMD1, PSME3, IER3, EHBP1, HMGA2, DPYSL3, NOL10, MAP7D3, HIVEP2, CHST3, EHF, PFKFB3, TNFRSF9, PGM2L1, FOSL2, LHFPL3, DGKI, PPP1R14C, RHOB, BLID, CEBPZOS, MRPL51, ZNRF3, THOC3, COL5A1, PCDH7, CYP51A1, MAPRE1, MAP3K7CL, DDX21, CYLD, CORO2A, GLIPR2, NUAK1, S100B, CRACD, APOL4, SVIL, ZNF804A, WDR12, SAMD13, HDX, ANKRD13A, GPAM, MSRB3, EIF4EBP2, KIAA1217, EPPK1, FAM221A, SLC16A2, SLAIN2, ZNF714, ARPC2, GINS2, SMURF2, PTK2, ZFP36, FAS, ULBP2, MGST1, SRPX2, FSTL5, CTSS, RAN, ABCA12, TUBA4A, VASP, TNS1, FHL1, PCNX2, HAS2, NOTCH3, TBC1D19, CAVIN1, KCTD4, SEMA3C, ARL4A, TMEM200C, PPP4R1, SERPINB8, LUZP1, ACTN1, CD68, EPB41L2, MAML2, YWHAQ, CFB, ICE2, CRISPLD1, SAE1, ERRFI1, CCT2, MRPL24, RPL36A, CBX1, ARHGAP26, RIOK1, AZIN1, FRG1, KCNN4, TWF1, SCFD2, UBE4B, DGKA, FGGY, CLIC4, PTK7, PDP1, BLOC1S2, ATF3, ACSL1, PHLDB2, NRP1, ELOVL5, CALB2, LASP1, LRRC8A, NUP107, ODAM, STAM, XRCC4, ABCC5, DSP, RFTN1, DYNC1I2, ERCC8, EPS8, PA2G4, ANO6, TMEM126A, KLF3, BCAR3, PPP1R3B, ANTXR2, S100A2, IFITM2, AKIRIN1, NOP2, RBFOX1, CHAC2, ADGRG1, PODXL, DSTN, PICALM, SPRING1, TFPI2, ABCF2, TGIF1, ALS2, KRAS, CLEC19A, PANX1, PUM3, IL13RA1, ATP8B1, KRT18, ABCE1, RYBP, ZYX, GTF3C6, FERRY3, MAP2K4, HMGB3, EOGT, RCC2, CCKAR, CCDC90B, UHRF1, POU2F3, ZNF528, EBNA1BP2, STARD3NL, KNOP1, GNPTAB, HDAC7, FAM114A1, ATP6V0A2, ATP6V0D2, NOLC1, RNASEH1, B4GALT5, DPP3, UTP15, CREM, AP2B1, SNRPG, KLF10, KIF5C, GALNT7, CFI, EXT1, SEC61G, IRS1, TMC7, PSMD2, IGF2BP1, ZNF217, FNDC3B, CDC6, TRPM8, TGFBI, UPRT, TMEM43, SLC38A7, GARRE1, PLXND1, EMC1, STEAP3, EHD1, WDHD1, ADAM12, ADAMTS1, SFXN3, PIP4K2A, TUBG1, UCHL3, CMKLR1, COL4A6, NOL4, CENPU, GPR87, HTR2A, SEC14L2, CSRP1, SLC39A10, LGR4, WDR44, TPM1, SPDL1, BACH2, HACD1, TOX, GNPNAT1, SMAD7, LRRC8E, OXSR1, RHOA, CDH6, CAPZA1, SINHCAF, CAP2, ITPR3, CHSY3, REST, SEL1L3, MAP4K4, IL12RB2, CXXC5, EGR3, RBBP9, KLHL20, GPR37, ELMO1, SFN, GNB1, PSMA6, SLC35B1, PTP4A2, GABRB3, ARPC5, SYTL2, ITGB3, COL3A1, FNBP1L, G3BP2, CLTCL1, CDH10, TEAD1, SLC15A1, DHCR24, EML1, FZD6, PTTG1IP, EFEMP1, EMP1, MTHFD1L, S100A4, GATC, SET, IL18, RHOBTB3, CTTN, FBXO32, CAB39, SHC1, DIRAS3, YWHAH, ANXA2, NOP16, TRNT1, IGSF9B, HEATR5A, ITSN1, FEM1C, DDAH1, FBLIM1, LNX1, TSR1, ZNF426, MSN, FLNB, PIK3R3, IRF9, TSC22D2, SOX11, SF3B3, DLG1, TUBA1B, SYTL5, TMX1, TUBB, PMCH, MAP2, TUFT1, ATL3, TIGAR, IL32, BCO1, NRP2, PARPBP, NUP85, PLEKHG1, C6orf141, ADARB1, CORO1C, FARP1, MMP24, STAMBP, LOX, MNAT1, NME1, ATP9A, PROCR, EFCAB5, UMPS, ANLN, SLC35G1, SKAP2, TUBA1A, EXOSC9, C14orf132, PDIA6, MRPS10, RPF1, TINF2, NLK, AKAP12, ANKRD45, NTN1, FGFBP3, POLR3C, PPME1, RNF19A, ZSWIM6, CAPN2, BAALC, PELI2, NCS1, SLC38A1, WDR77, CADPS, GADD45B, MAPK1IP1L, E2F3, DCUN1D3, ELOVL1, SPSB1, TM4SF18, CRIM1, FANCI, FST, PLA2R1, PSMA4, ASB15, NIP7, GINS1, TFRC, TIMM8A, ANXA1, ARHGAP10, MAMLD1, MB21D2, CPPED1, NUDCD1, DNTTIP2, CD59, BPGM, DLG5, MYPN, TREM1, PTPRZ1, TXN, IRGQ, SYTL4, IL1A, PRKACB, KLF6, DACT1, RUBCN, FN1, METTL5, TTC39C, POLB, HIVEP1, GALNT17, TIMM23, PPIL4, RIC8A, BZW1, IL1RAPL1, SYNJ2, MID1, PIPOX, SERTAD4, SLC7A1, CUL2, HSD17B2, IFI16, GSDME, ZNF695, VAMP5, GFM2, SH3RF2, DCAF12, DFFA, MEX3A, CALB1, ZNF697, MFGE8, NABP1, GLRX3, GEM, BBOX1, PDE4B, CARS1, UPP1, CHEK1, FAM91A1, PPP2R1B, RBFOX2, SAT1, HIVEP3, P4HA2, RBM34, CDH18, ZPR1, ERGIC2, IFNAR1, EIF4E2, PYGL, DRAM1, PSG1, GNL2, SLC35F2, RTN1, GLRX, DCTPP1, TXNDC9, EIF4G2, KLHL4, GINS4, PTX3, AREL1, DUSP10, ITGB1, HSD17B3, ASCC3, TTC9, WSCD1, SIX1, PIK3CD, NLN, SHROOM4, HPS5, RAP2B, PCSK1, TRMT1, IER5, ACVR1, ADAMTS5, PABPC5, SFR1, PLS1, LTBP2, LIMA1, ATIC, RIT1, PTRH2, PAK1IP1, TMEM131L, TAGLN3, DUSP5, RFWD3, TRIP13, TSPAN5, PRICKLE2, CAMKK2, AMMECR1, DST, EXO1, ASPN, LGI1, CTPS1, MAP1B, CREB5, RPE, LARS1, NIPSNAP3A, MMADHC, RHOC, DYNLT1, NCOA7, KRT8, CCDC149, ETV3, PAM, DMRTA1, MYL10, TENT4B, ZNF75A, PHACTR4, PARD3, SMARCC1, SAP30BP, UCP2, INPP5F, SLC6A17, AIF1L, PLAU, C3orf52, SSR3, FMNL3, IBTK, PSMD10, HMGA1, GART, DOCK1, C9orf85, MME, FDPS, STAT3, PHLDA3, PNPT1, MEI4, MAGOHB, CCDC80, AMTN, TMEM138, LIMK2, KRT80, GJC1, PSMB6, BMP5, PSMB2, SETD9, MSANTD3, AEN, MAMDC2, NR2C2AP, YBX3, FJX1, POLR1F, TMEM40, TRMT6, RNASE1, RBPMS, NRAS, TRIM22, DAPP1, TMEM144, VCL, WSB2, GSTA1, H2AZ1, ANO4, NTMT1, IRF2BPL, BTG3, GTF2A2, CWC27, NOMO1, MMP1, SERPINA5, BAZ1A, AP1M2, ACTG2, SGK1, ZNF850, SEPTIN7, MTREX, CNTNAP2, EFNA1, LCTL, SKIC8, DYNLT3, ACTG1, STMN1, ITGAV, GAP43, HIGD1A, GCNT3, CAPZB, CDKN2B, GPR161, LGALS3, ARPC4, SLC1A2, TES, MED18, MYO3B, PSMC5, TARS1, TMSB4X, ARMC9, C5orf46, PFDN1, MTAP, CYP1B1, MRAS, AP2M1, SDAD1, UQCC2, SERPINB6, SCN1A, PDCD10, EDN1, CDC50A, UTP3, NCEH1, SPRY4, TFB1M, NES, INA, ANXA13, DOP1B, RP2, SERPINE1, PUS7, ARL14, TMED2, CXCL12, NXPE3, ADSL, PPHLN1, AOAH, ZNF286A, ABCA1, HUS1, SAMD4A, P3H2, RASSF9, GBA1, SNRPB, SRPK1, CASP8, EFNB2, SPRED3, NDFIP2, INTS13, SERPINA3, PDXK, GBE1, LMNA, MED21, SUPT16H, EDNRA, TRAM2, RAE1, MRPL13, HARS1, NT5DC3, RGS4, ZC3H15, UTP25, CLDN6, SLC2A14, TBC1D22B, E2F7, PPA1, ACOT9, MACROH2A1, LITAF, SOX4, GRPR, LAMC2, S100A16, FLAD1, KHDRBS3, ELL2, SLC26A7, GABRA5, ZFP36L2, AHNAK2, COL11A1, ERI1, EGR1, RGL1, VTA1, HS3ST3B1, ST7, IDI2, UTP11, SLC35E1, EIF4G1, BFAR, PDGFB, EIF3J, AMOTL1, CNIH4, TMEM165, CLPTM1L, LMO7, SMC5, MMP7, MITD1, CDKN3, TEK, ELOC, CCL2, BNC2, VCAN, RIMS2, CA12, NIN, SELE, PFN1, ETV1, SNRPF, UQCC1, TNFRSF11B, ST8SIA3, TULP4, FURIN, NOX4, BIRC3, NT5E, RAC1, ENO1, ACOT7, S100A10, ROMO1, TMSB10, RDH10, CENPK, SHISA2, MINAR1, STK17B, ADTRP, PLIN3, DUSP11, DSC2, ACAT2, MRPL1, AHR, NRIP3, TFG, RWDD2B, IL11, S100A6, PPP2CA, SSBP1, ZNF649, ITGA5, XRCC6, PSMB4, OXTR, UTP14A, L3HYPDH, COL1A1, COQ10B, SMARCE1, CHMP1B, MFHAS1, FBXO38, GTF2F2, B4GALT6, NTF3, MAFF, COPS5, ALPK1, MCL1, IGFBP3, RAB31, DHX29, NUTF2, COL5A2, HERC3, ACTR2, PDLIM7, ADAM19, FAM111B, RGMB, CDC7, TPRKB, RAI14, JAG1, APBA1, MYC, CPSF2, TRIAP1, GABRA2, SLC1A3, LDLR, CCL20, CHAF1B, ARHGEF3, POLR2B, TAGLN2, YIPF1, ACLY, NFASC, IGF2BP3, NFKBIZ, PEG10, RRM2, ZNF207, HECW2, PMEPA1, ITPR2, IDS, CENPN, COTL1, YWHAE, ACTR1A, EIF6, NDUFS5, ELK3, MET, SPOCD1, UROD, BFSP1, TPH2, WLS, FKBP3, UTP4, NRIP1, TMOD3, BTBD10, GPATCH4, SUSD5, PCBP1, ZNF670, PDCD11, TUBB3, PSMB3, XPR1, SNX19, PLXNA4, DDX47, SMIM3, RIMS1, ETS1, KARS1, GPR176, TAC3, AKAP6, TPCN1, NPPB, BLACAT1, FASTKD2, UBASH3B, PARVA, PPIB, LRRC59, ZNF281, UBD, SFRP4, CPSF3, GMFB, RGS3, TNFRSF12A, ECSCR, ABL2, UBE2J1, NTRK3, MFAP5, CDH13, EIF2B3, ORMDL2, DCBLD2, PACC1, MACF1, BMS1, GAD1, APEX1, SLC25A32, CCDC102B, MCUB, EDIL3, KCNQ5, KANK2, METTL1, ZNF35, FDCSP, LRRC20, INHBA, TRIM55, CDC42, OLA1, CFL1, GFUS, PXN, CIAPIN1, TNFAIP6, ROCK2, NIFK, ZBTB2, SCIN, SLC43A3, AXL, NUP88, GTF2E1, CALU, SH3BP4, ITGB6, SERPINA1, PSME2, ZNF195, RND3, ANKRD1, BOLA3, LSM1, TMCC3, XRN2, YWHAZ, PRSS12, HMGCS1, NELL1, MRPL39, AADAT, SNAP23, RPL26L1, NPVF, POP5, TRIP4, VASH2, PALM2AKAP2, CALM2, SSH2, ZWILCH, WARS1, FOS, APC, MAN2A1, TOE1, F2RL1, SMARCD1, OPRK1, ARPC3, OXCT1, TRAK2, TIMP3, CSRNP1, ENTPD7, HDAC2, ERBB3, OBI1, FGFR1, XPNPEP1, DHX8, APOOL, TMT1B, ZNF561, CALD1, BMAL2, SLC34A2, ACTA2, NEDD1, COL4A1, EVA1A, COL4A2, IFITM1, DSEL, OTUD6B, RALYL, THSD7A, CASP3, ARNT2, ATP6V1C1, WWTR1, LETM2, SEH1L, RECQL, EDARADD, TALDO1, ITGAE, IL4R, SYN2, HS3ST3A1, LOXL2, GSS, SLC35F6, KLHDC8A, IL1RAP, MBNL2, SRP19, ROR1, DENND2B, TCF4, CTHRC1, RAD18, LTV1, VPS35L, GNG5, GBP3, CPA4, EXOSC2, SLFN11, ATG4A, AOX1, NEBL, OLFML3, TMSB15B, BRIP1, MRTO4, HKDC1, LBR, BUD23, CCT7, ITK, TDO2, ICAM1, PSMD1, FEN1, RFLNB, PCDH11Y, EDN2, TMEM45B, GTF2H3, SLIRP, AMOTL2, POMP, BABAM2, COL17A1, PGD, ORAI2, TTF2, HCN1, NKX3-1, DUSP3, SH3BGRL3, NOP58, IQGAP1, MYO1E, SHC4, HGF, UBE2D1, CCNE2, PDE1A, PCSK7, LRRC8B, GGCX, RUNX1, BLM, ERGIC1, YWHAB, KPNA4, SLC15A5, NINJ2, FEZ2, ANXA3, GLI2, FRMD6, BGN, NDUFAF2, USP7, CCT5, TTC27, NECTIN2, AFP, AOPEP, ARID5B, TGFB2, MRPL42, ZNF300, FSTL1, KLF7, VIM, ETV5, GADD45A, NFIB, F2RL2, MPHOSPH6, RBPJ, APTX, TAGLN, WWP1, HES1, S100A13, ITGA2, KCMF1, GTPBP4, PTGES, LAPTM4B, CDK2, GGCT, PVR, VGLL3, SPTLC1, C9, LRRN1, CLDN4, ALPK2, UGGT1, CCL7, ZNF215, C2CD4A, AJUBA, ALOX5AP, C1orf198, GLIPR1, INTS12, TSLIG1, TOMM22, SDHAF2, SSB, GPN1, SLC9A7, ZMPSTE24, ALKAL1, MFAP4, PCDH19, IL17RD, PRORP, THBD, EMC7, KPNA2, TCF7, STMN2, PITPNB, PSMD12, TAF1A, PMAIP1, PTHLH, PARD6G, CREB3L1, FBN2, SERPINB2, PPFIBP1, LIF, CD83, RUVBL1, IRF1, BCL11A, A2M, COL26A1, CXCL14, LOXL1, PTAFR, DDIAS, CENPI, CD274, PLCD4, RHPN2, PDGFC, UXS1, STK38, FLNA, PTS, CNN2, ATP2B1, NEDD4, TTL, CTSV, CEP15, PNP, ARHGDIB, ETV4, TPRG1, ITGA3, SSH1, ESYT1, FBXL2, STX8, SEMA3A, VBP1, PAPSS1, NIPAL2, CLCF1, PDCL3, MBTPS2, ETV6, MYH9, SMS, SPRY2, TCEAL9, REXO2, LRRFIP1, SLC44A5, TOR1AIP1, SMIM14, TOMM5, ABHD2, IARS1, KBTBD8, ERBIN, MBP, TBCB, PDZD8, EIF2S1, URB1, FARSB, TUBB6, JAKMIP2, NTM, CCN1, ARAP2, DKC1, PLAUR, VPS41, RALA, UCK2, DNAJC8, ZNF320, FNDC3A, RAB32, SRSF3, UBE3C, PLPP5, S100A11, CRABP2, ANKRD33B, OLFML2A, ACTR3, PPP1R12A, GLMP, RALB, CXCL6, CDK7, TCEAL7, DNAJA1, RUNX2, COPS4, CCDC85C, S1PR5, KDELR3, INPP5D, PAFAH1B2, ENC1, WDR43, MYL6, LLPH, RAB3GAP1, NUAK2, TPMT, UAP1, AMD1, RBM24, GFOD2, FILIP1L, NUDT15, CTTNBP2NL, GCH1, THADA, SRGAP2, LATS2

Column: mmc3.xlsx-Sars72h_vs_Mock_Down-Unnamed_0
Genes (1291): TMEM185A, ZNF10, ATF7IP, DOCK5, PTPRD, AHCYL1, AARD, ATP5MG, ERICH2, CCDC30, OGT, DNAAF6, EPHA4, SCN11A, CWF19L2, SCAPER, SLC25A37, FAM167A, DNAJB4, WDR49, GON7, FZD5, MAGEH1, EZH1, PDE4DIP, FAAH2, CPEB3, CRYL1, CDHR3, RPS27, DNAH7, ADAMTS18, FAM227A, TNRC18, L3MBTL3, GALNT18, SPEF2, HECTD4, EIF4G3, RAB37, DPP4, GSTM2, CFAP53, CAPRIN2, SNCAIP, TRPV4, GRHL1, HLA-DRA, SOD1, RPA4, ZNF483, MEGF9, CLTRN, KIAA0753, SPATA20, PTPN4, APOBEC2, CNNM3, ABTB3, ZIC4, HRH2, MPP1, TMEM86A, POLR3E, SLC2A12, PNKD, BTN3A1, DAAM1, PPP2R5A, GALM, H4C3, ARMC2, SSBP2, DET1, TMEM254, TSPAN7, NHLRC3, UBE2Q2, C6orf118, EFHC1, SOSTDC1, CTNND2, HEATR4, SVIP, MLLT3, TMEM26, PDE2A, PIGP, EZR, NAA25, ASXL3, LAPTM4A, RNLS, TCTN1, CYP4V2, TLE5, BRS3, VWA8, TBC1D1, TTLL9, STOX1, NDRG2, ZNF529, FZD3, FRAS1, CARMIL1, ELOVL4, FTCDNL1, PIWIL2, CLXN, ATP6V1A, TDRD6, CSGALNACT1, PARVB, PRRG4, FOLR1, ATE1, FGFR2, SLC2A11, STRC, CCDC33, ZNF404, FHIP1A, SPPL2A, PABIR3, SLC10A7, GRAMD2B, RPL22, MBOAT2, SEC24B, ZNF573, AGL, ARFGEF2, BCL11B, NKTR, FABP5, TDRD9, MAST4, LDB2, DYRK4, EPOR, BMF, CST3, ATM, FBXO15, SIAE, ANKEF1, CYP7B1, ISM2, KRT12, TOP2A, TSHZ1, ECEL1, ARGLU1, PLCH1, FAM217B, CFAP73, ZNF25, TMEM68, ACVR2A, SLC46A3, RIMKLB, NR3C1, N4BP2L2, PLPPR5, COX4I1, HSF2, PCP4, BBS9, RTN3, RAB28, PTGS1, SMAD9, KCNH5, CTBS, CMPK2, PLPP3, VEGFA, ADGB, THAP9, ZBTB26, REEP1, PAIP2B, BRCA2, RTN4, SRSF5, DNAH12, SORL1, ABCD2, FGD4, RANBP3L, KLHL24, ATP2C1, PPP3CC, INSR, NUDT16, FECH, CFAP221, MTMR10, ADRA2C, CDCA7, GMCL1, MRPS25, SLC39A12, IPO13, MAP3K19, CC2D2A, PTPN18, NBPF3, FAM216B, ERP29, WHAMM, SEMA4G, MDH1B, COA5, TCAIM, NBPF19, SLIT3, WDPCP, CCDC141, FGD6, RSRP1, ATP6AP1, PLAG1, RGS22, HS6ST3, SERPING1, KIAA1958, KBTBD7, CEP126, SERPINF1, TTLL4, KCNIP1, RSPH3, ARHGAP42, RC3H1, DYNLRB2, DOCK9, LYRM7, MCEE, SLC7A8, INSYN2A, IRAG2, P2RY13, CIRBP, PRTG, APLP2, RAB3IP, SATB1, DR1, KIF21A, EXOC6, PPM1H, SLC29A3, ROR2, TMEM263, CLDN12, AK4, MAP3K8, CEP44, KCNA5, PRELID2, TDRP, KSR1, LINGO1, IGSF9, CCSER1, ABI3BP, SPZ1, ART3, TDRD3, RALGPS1, LPXN, SLC15A2, NPL, TTR, DHRS3, AMY2B, COL4A3, ACAD11, CFAP90, STRA6, HTR2C, CISD1, CBX5, SLC20A2, URI1, EYA4, SMPDL3A, ITM2A, CCDC121, ACSS1, AIM2, PRR16, PPM1K, TC2N, GALNT5, ZNF852, HYCC1, ZNF33B, HPS4, DPH7, CMTM4, SAMHD1, HDC, GLRB, ACVR1C, TAFA1, EMX2, SLC24A4, MAP2K6, NDNF, SLC25A27, PPIL6, PPDPFL, PUM2, PPP1CC, PM20D2, PFN4, MYO1D, LYRM4, WDR93, PACRG, CARF, PPP1R3E, CLASP2, CLUL1, CALN1, GALNT12, ANXA9, SPOCK1, SLC44A1, SLC22A17, SNX3, SLC26A3, OTX2, CAPN7, DGAT2, DIRAS2, FAM107A, HOOK1, FBP2, PLCL1, SAXO4, EIF3F, HERC6, ADCY9, ERBB4, GPR143, SRGAP3, TMEM14A, SSTR2, CPS1, SPAG8, LIN7A, CADPS2, THRB, ALDH6A1, ATP1B2, DNAH6, MUSK, F5, GPC6, COX14, CACNA2D3, CFAP54, HVCN1, BTD, SLC40A1, TMEM123, MAOA, PLEKHF2, TANC2, RBM43, IL16, ALDH9A1, CAMK4, CFAP144, ARIH1, FBXO9, RAB11FIP1, DGKG, ARHGAP11A, C12orf75, EPHX2, CFAP126, TAF4B, GDF11, CADM1, NUDT19, IFRD1, FDX1, BMP2, HPGD, SASS6, PURA, DENND1A, ZNF226, NR2C2, ZFP14, PER3, WSCD2, BCHE, LRP2BP, HSD17B12, HIF3A, KIAA1328, SOCS5, TOB1, STK36, PDK4, PAXBP1, KAT6B, SEC14L5, FAM184A, GATAD2B, NCOA1, PTPRN2, PVALB, CHKA, JHY, ZBED8, MOB1B, FAM81B, UBA5, SELENOP, SCN5A, LRTOMT, MTMR8, JAK3, PLEKHA6, SLC25A40, TAF1D, RPL15, SLC24A2, KDM5D, TUBE1, FLVCR2, RIBC2, MED12L, TRPM1, RBM39, PLA2G1B, MMS22L, DZIP3, PDE6B, KIT, NOP53, CIB4, MTX2, RORA, GPI, PGCKA1, FABP6, IFT46, PAQR5, SATB2, RXRG, ZFAND5, RPL3, ZDBF2, ENTPD1, CREBRF, PLD5, MLF1, AFDN, USH2A, ADAMTS17, GGA2, DNAAF11, KDR, CFAP43, GRIA3, THRA, PUS10, CSMD3, PRPSAP1, HIGD2A, MINDY1, TMEM183A, PARM1, N4BP2L1, TRPM7, SCML1, CCDC178, DNAJB9, TTC23L, SLC13A3, FAM161A, AFF1, SDCCAG8, SPAG6, LNPK, DEPDC7, TMEM8B, SPTLC3, GPR160, FCHSD2, SLC17A8, IFI6, KCNA1, TAB3, PALS1, AK3, MOSPD1, TFCP2L1, MCCC1, C9orf72, SLC22A5, ELAPOR2, CTDSPL, C7orf57, DSN1, TAGAP, TAOK3, NAP1L2, RAB8B, NAAA, OPCML, ACADSB, IGDCC3, AP1G2, ZGRF1, SCN8A, H1-2, MASP1, NMNAT3, HAS3, NDRG1, HESX1, UGT2A1, ATRAID, KLHL3, SNX2, BKGD, NAPEPLD, COLQ, NPY1R, MAP2K5, GSTM3, DTNA, CYP39A1, SEC63, EPX, PPARGC1A, TMEM72, CFAP96, PTCH1, CALM1, DMRT1, KCTD7, ATP6AP2, NIM1K, FAM89A, C6orf58, ZNF875, TUBD1, C9orf40, FAM180A, DCDC2, CCDC170, BDH2, SCAI, CCDC28A, EYS, GIPC2, FBXO8, RNPC3, POPDC3, EIF3L, AZI2, CHRNA3, ATP1B1, TNKS2, ARL13B, GABRR1, PSAP, CLDN5, TMEM107, RAD51B, ATP5MC3, SH2D4A, SERPINI1, CTSK, MAGI3, CLDN16, NARS2, DNMBP, ACAT1, L3MBTL1, WDR17, GAS2L3, KCTD6, USP46, NTRK2, COG6, DNER, LCORL, FAM47E, VAT1L, C4orf33, TEKT1, GPR155, FYB2, ABCA4, DONSON, CPA2, HORMAD2, SLC18B1, GPR171, SPACA9, RAVER2, STOX2, SLC25A12, FAXDC2, ABRAXAS1, ACYP2, TTN, NUCB2, CASZ1, MTR, CTSL, LRGUK, BUB1B, CERKL, TMEM38A, SMARCA1, SNTG1, EPAS1, BRWD1, HNMT, SLC71A1, PCBP2, NFXL1, ACYP1, STOML3, ZNF445, SLC4A4, FAM13C, UVRAG, LRRTM4, SESN3, PTPRC, NLGN1, TRIL, PTPRK, SLA, LPIN1, RBM5, SOX5, CA2, ITPR1, ARNT, CCDC191, REPS2, CIMAP3, LRIT2, EML6, AKAP5, COL10A1, MRPS6, ALDOC, SERF2, PECR, PWWP2A, DYDC2, SEC31B, PAK5, BLNK, GLOD4, ENPP4, ITPKB, P2RY14, ATP5F1A, SH3YL1, NEK9, KAT8, SYTL3, FRMD3, NRN1, PARD6B, PRDM16, MEIS1, GPSM2, CLDN10, HERC1, PJVK, CACNA2D4, BTC, SLC5A6, PRCP, PAG1, FARS2, CNOT6L, PDZD2, CREG1, ANP32B, PPFIA4, ATP11C, PDE8A, CFAP70, WDR91, KBTBD3, GPM6A, NOAZFP, TGFBR3, ZFP2, ATP2B2, SLC2A13, NELL2, SASH1, NAA38, IQUB, RNF207, SRD5A2, KLHL2, RPGR, TDRD7, SDHD, WHRN, GOLGA6L9, PROS1, SIRT5, TTLL7, CPXM2, C2CD2, MTSS1, ABCG1, PLBD1, SLC35F5, HMGN1, UNC5A, SLC41A1, IRS4, MFSD8, ERMAP, PRND, OCA2, CLDN19, KCNMA1, SUGP2, LRRC28, ZSWIM5, RPS4X, ELL3, OSBP2, ACSL6, PIK3AP1, RSBN1L, CDS1, MAN1C1, INTS10, COQ7, ZNF440, MANSC1, TNRC6B, SOS1, ABCA5, SLC4A10, BBS5, TMEM106B, P4HA1, CA14, TBC1D32, EYA2, PCNX4, PIK3C3, ST3GAL5, TOMM7, ACBD5, GLCCI1, HELQ, HMGN3, LRP8, ARHGAP28, GNB3, SELENOW, TMT1A, NCKAP5, AGBL2, RPL13A, BTBD8, SERTM1, PNN, TRAPPC11, IGIP, SMAD3, GNA13, VEPH1, TEX15, TACR3, SMARCA2, NDUFA5, ERMP1, ENOSF1, KLHDC1, TBL1X, HECA, CRHR2, CHN2, DNAI1, GET1, MPC2, CNTN5, CLK4, ELOVL7, PRNP, HSD17B4, STEAP1B, SLC4A5, PCBD2, KATNAL2, IFI30, FOXO3, ZNF550, IGFBP5, DOP1A, UBN2, ZFYVE28, NNT, C1S, TARBP1, DPY19L2, TMEM50B, PHYHIPL, PBX1, GPHN, WIF1, ANO5, ANAPC16, SHANK2, PI4K2B, ENPP5, NEK7, GK, TXNDC16, NWD1, SNED1, TRMT9B, MERTK, ATP1A2, THG1L, TCTN2, LMO3, VPS13D, CDKL2, ZMAT1, FCHO2, PMEL, WFIKKN2, AK9, TNFSF10, HS2ST1, MDM4, ARR3, ZNF345, SEPTIN10, DGKE, SLC35A3, RBM47, NQO2, CIRSR, HEXIM2, SEMA6D, ST3GAL1, GSTM4, NHSL2, MARVELD2, SCPEP1, KLHL15, UPP2, GRIK1, FAM13A, ZNF331, GCLM, SHC3, LRRC18, RGS7BP, SNRNP200, CYP27A1, LRRN2, TMEM116, EAF2, AQP1, SYNJ1, NOL3, TMC5, GLS2, ATP13A5, NME9, PRKCQ, EFHB, ZNF595, SERPIND1, CREBZF, OARD1, RAB11FIP2, CDHR1, NHLRC2, USP49, CACNB2, FAM110B, SGPP2, DENND1B, CMKLR2, CKMT1A, ABAT, LTA4H, CALML4, PCYOX1, MRPL58, RNF144A, PLEKHM3, ADAMTSL3, ZBTB25, MIA2, SDHAF3, ATXN7, ZNF248, CHCHD7, APPL2, FNBP4, BTN2A2, COBLL1, MITF, DRC1, LYPD6B, GPC3, CBLL1, KCNS3, COQ9, PHTF1, ST13, RAB41, JAK2, SLC15A4, EYA1, TCEA3, EPB41L4B, ARHGEF9, SUCLG1, HYDIN, CCDC15, MPHOSPH8, CACNB4, NUDT7, PAN2, CASQ1, STEAP2, GABRA3, CFAP107, KANK1, NSUN7, BRD10, CRY2, SGMS1, SYPL1, ENPP1, STARD4, IFT172, TRPM3, SYDE2, RASL11B, JPH1, AMER2, USP30, ZNF684, ANGEL2, IDH1, MARK3, MTRF1L, APOE, TIAL1, ZNF540, LMBRD1, EEF2K, DNAH11, TRAPPC9, UQCRC2, SLC22A8, UBXN10, CDH3, NR3C2, CCSAP, UQCRH, SFRP5, NPR2, CA3, TMEM232, LRRC37A3, SPAG16, C1orf115, TBC1D31, GARNL3, DYNC1I1, PHKB, UQCRB, APH1B, ARL6IP1, AGBL4, ANKRD44, VRK3, ASAH1, C15orf61, IFIT1, FHAD1, FUCA1, CFAP276, SLC23A2, TPP1, NCOR1, ARHGAP20, RIDA, MAP3K13, KLHDC2, GOT1, BEST4, NR6A1, PIR, ETFDH, CLEC2D, CAMLG, NT5DC1, ID2, RSAD2, CYBRD1, KLHL32, PPARA, GNA14, FREM2, KCNE2, PFDN5, SCG5, ZNF429, SLC25A38, VWA3A, GPR85, IL17D, IQANK1, GLT8D2, ANXA4, CIMIP6, ZNF280D, HEXIM1, KCNJ13, TUBGCP3, CPNE5, CLEC1B, JARID2, DENND2C, EDA, LYN, CDKN1C, WDFY2, CAMK1D, ADGRG2, TMEM106C, SLITRK5, CDC42SE2, RETREG1, NID2, LPAR4, CHIC1, IL5RA, PPP4R4, ADAMTS6, RALGAPA2, DOCK3, PROM1, ING2, ODAD2, DNAI7, NDUFB5, ADHFE1, SOX6, B3GLCT, SPATA6L, ITM2B, MPZL2, RABGAP1L, HIPK3, LETMD1, ZNF141, PEX1, PRTFDC1, DAPL1, SHISAL1, CPVL, SETDB2, NKAIN3, ZNF417, AQP4, CLDN2, SLC9D1, ZMYND8, MBD5, ZNF474, OCLN, KCNB1, PITPNM3, MMUT, CFAP157, MSI2, MLLT10, CACHD1, TESMIN, CFAP210, DENND4A, SLC39A11, PTPRJ, MAK, TTC14, TIGD4, DNHD1, CPE, PLD1, CFAP61, NEK5, WNT5A, CNNM2, CPM, PDZRN4, RNF13, DCUN1D2, S1PR1, UQCRHL, ASPH, DDX60, MARCHF6, DKK3, XYLT1, EFCAB6, AKR1C8, COLEC12, PGM5, ZHX1, PCYT1B, CFAP52, CDK5RAP2, WSB1, DMXL2, TMEM245, PXK, ZNF675, SLC5A5, PALMD, CAPSL, PDPR, SNX31, EIF3E, RPL31, QSER1, ADI1, TEX2, TYRP1, NFIC, RAPGEF5, MPC1, AIFM3, ESRRG, SKIDA1, PFKM, STX16, MRPS18A, RCBTB2, RGS9BP, MTARC2, MORN5, CCDC148, KLHL28, ZNF302, FAM9C, SH3BGR, ZNF606, UBR7, IQCK, SAMD8, CDH23, TBC1D30, GCLC, PLIN1, NEK11, SCAND1, SLC5A3, ASH1L, MYB, CEP95, PLA2G4A, EIF4B, SPATA7, PARD3B, RPS13, PPIF, SFMBT2, MASP2, GASK1A, RDM1, ZNF396, NR2F1, PRICKLE1, LINGO2, TMEM163, ZNF471, GDPD1, NUDT2, PPP1R1B, ADAMTS9, A2ML1, SLC31A1, FAM8A1, ZFYVE16, TMEM59, DCN, TMEM170A, ZSCAN31, SLCO3A1, KIZ, NIBAN1, LIM2, CNGB1, PNISR, KAT7, IFI27L1, RAB4A, COL21A1, ADAM22, ATP2B3, PABIR2, NIPSNAP2, LY75, C11orf87, XK, CDC14A, NAPB, ATP8A1, PHKA1, USP2, THUMPD2, EFR3A, SLC60A1, GMPS, LAMB1, CNMD, TNFAIP8, DGKB, PTGR3, PRSS37, CDC14B, HOATZ, DRAM2, FBXL17, GRIA2, GALNT11, EFHC2, CNTN3, OXR1, AGAP1, CFAP418, SERINC5, MEGF10, NPR3, DMXL1, PDIK1L, RPA2, SOX12, ASB9, STC1, BTN3A2, SVOPL, SLC13A4, TPD52, NPC2, SLC26A5, LUC7L3, MAGEA11, PTER, ZBBX, ARHGEF37, RABL2A, NEB, GRAMD1B, PEX11A, ZNF491, EPHX1, ARMCX4, ADD3, KLHL31, ZNF652, DOCK8, TLK1, GLYATL1
